Paper: PMC8205977
Gene lists read by software from the paper's tables and supplementary files (Rummagene). Names were converted to human gene symbols, whatever the organism studied; row order is not kept.

Column: v1.xml-Table_1-Gene_Symbol
Genes (14): SIRAL2, NDUFS5, SLC3A2, PSPH, RPGRIP1L, NEK3, PSMG4, ULK3, DGLUCY, RNF212, BANF1, RSU1, RPS9, ARL6IP4
